Paper: PMC6462037
Gene lists read by software from the paper's tables and supplementary files (Rummagene). Names were converted to human gene symbols, whatever the organism studied; row order is not kept.

Column: 41416_2018_359_MOESM6_ESM.doc-0-Symbol
Caption: (Agilent, Sta Clara CA, USA). The expression of 180 cancer driver genes (Supplementary table **4**)  Cancer Driver Gene Q-RT-PCR library
Genes (48): ACVR1B, ACVR2A, AKT1, ALB, ALK, AMOT, APC, ARHGAP35, ARID1A, ARID1B, ARID2, ARID4B, ASXL1, ATG5, ATM, ATRX, AXIN1, B2M, BABAM2, BAP1, BCLAF1, BCOR, BRAF, BRCA1, BRCA2, CASP8, CBFB, CCAR1, CCND1, CDC73, CDH1, CDK12, CDK4, CDKN1A, CDKN1B, CDKN2A, CEBPA, CHD4, CHD8, CHEK2, CIC, CNOT1, CNOT4, CREBBP, CSDE1, CTCF, CTNNB1, CUL1

Column: 41416_2018_359_MOESM6_ESM.doc-0-Symbol_1
Caption: (Agilent, Sta Clara CA, USA). The expression of 180 cancer driver genes (Supplementary table **4**)  Cancer Driver Gene Q-RT-PCR library
Genes (48): CUL2, DDX3X, DDX5, DHX15, DICER1, DIS3, DNMT3A, EGFR, EIF1AX, EIF2AK3, EIF4A2, ELF3, EP300, EPHA2, ERBB2, ERBB3, EZH2, FAT1, FBXW7, FGFR1, FGFR2, FGFR3, FLT3, FN1, FOXA1, FUBP1, FUS, GATA3, GPS2, HGF, HLA-A, HLA-B, HRAS, HSP90AB1, IDH1, IDH2, KDM5C, KDM6A, KEAP1, KRAS, KRT15, MAP2K1, MAP2K4, MAP3K1, MAP4K3, MAPK1, MAX, MED12

Column: 41416_2018_359_MOESM6_ESM.doc-1-Symbol
Caption: (Agilent, Sta Clara CA, USA). The expression of 180 cancer driver genes (Supplementary table **4**)  Cancer Driver Gene Q-RT-PCR library
Genes (47): AFDN, MED23, MEN1, MGA, MTOR, MYC, MYCN, MYD88, NCOA2, NCOR1, NF1, NF2, NFE2L2, NKX3-1, NOTCH1, NOTCH2, NPM1, NRAS, NSD1, PBRM1, PCBP1, PHF6, PIK3CA, PIK3CB, PIK3R1, PPM1D, PPP2R1A, PPP6C, PSIP1, PTEN, PTPN11, RAC1, RAF1, RASA1, RB1, RBM10, RFC4, RHEB, RHOA, RIT1, RPL5, RUNX1, SETD1B, SETD2, SF3A3, SF3B1, SFPQ

Column: 41416_2018_359_MOESM6_ESM.doc-1-Symbol_1
Caption: (Agilent, Sta Clara CA, USA). The expression of 180 cancer driver genes (Supplementary table **4**)  Cancer Driver Gene Q-RT-PCR library
Genes (37): ACTB, B2M, GAPDH, GUSB, HPRT1, SIN3A, SMAD2, SMAD4, SMARCA4, SMARCB1, SOS1, SOX9, SPOP, STAG2, STK11, TBL1XR1, TBX3, TCF7L2, TET2, TFDP2, TGFBR2, THRAP3, TP53, TP53BP1, TRAF3, TSC1, TTR, U2AF1, USP28, VHL, WT1, XPO1, ZFHX3, ZFP36L1, ZFP36L2, ZNF292, ZNF750

Column: 41416_2018_359_MOESM3_ESM.docx-0-Gene
Caption: manufacturer’s instructions. A custom gene panel was designed, covering the coding regions of the **1**  Sarcoma Gene Panel
Genes (15): ARID1A, BCOR, BRAF, CDH1, CDKN2A, CTNNB1, EZH2, MYCN, NF1, PI4KA, PTEN, RB1, SRC, STAG2, TP53
